Source: Rummagene, which extracts columns of genes from supplementary tables. Genes are given as human symbols even where the study used another organism, and not in the table's order.

Genes (963): AAK1 ABI1 ABL1 ABL2 ACAD10 ACLY ACVR1 ACVR1B ACVR1C ACVR2A ACVR2B ACVRL1 ADAM9 ADCK1 ADCK2 ADCK5 ADK ADRA1A ADRA1B ADRB2 AGK AGTR2 AHCY AK1 AK2 AK3 AK5 AK7 AKAP1 AKAP11 AKAP13 AKAP3 AKAP4 AKAP5 AKAP6 AKAP7 AKAP8 AKT1 AKT2 AKT3 ALDH18A1 ALK ALKBH2 ALKBH3 ALPK2 AMHR2 ANGPT4 ANKK1 APEX1 APEX2 APPL1 ARAF ARL4C ATM ATR AURKA AURKB AURKC AVPR1A AVPR1B AXL AZU1 BCKDK BCR BDKRB2 BLK BLM BLNK BMP2K BMPR1A BMPR1B BMPR2 BMX BRAF BRCA1 BRCA2 BRD2 BRDT BRSK1 BRSK2 BTK BUB1 BUB1B CALM3 CAMK1 CAMK1D CAMK1G CAMK2A CAMK2B CAMK2D CAMK2G CAMK4 CAMKK1 CAMKK2 CAMKV CANX CARD10 CARD14 CARM1 CASK CBX3 CCL2 CCL4 CCNH CCT4 CCT5 CD3E CD4 CD7 CDADC1 CDC42BPA CDC42BPB CDC42BPG CDC42SE2 CDC50A CDC7 CDK10 CDK11A CDK11B CDK12 CDK13 CDK14 CDK15 CDK16 CDK17 CDK18 CDK19 CDK2 CDK20 CDK3 CDK4 CDK5 CDK5R1 CDK5R2 CDK5RAP1 CDK5RAP3 CDK6 CDK7 CDK8 CDK9 CDKL1 CDKL2 CDKL3 CDKL5 CDKN1A CDKN1B CDKN1C CDKN2B CDKN2C CDKN2D CDKN3 CERK CERT1 CETN2 CHEK1 CHEK2 CHKA CHKB CHRM1 CHUK CILK1 CINP CIT CKB CKM CKMT2 CKS1B CKS2 CLK1 CLK2 CLK3 CLK4 CMPK1 CNKSR1 COASY COL1A2 COPB2 COQ8B CRIP2 CRKL CSF1R CSK CSNK1A1 CSNK1A1L CSNK1D CSNK1E CSNK1G1 CSNK1G2 CSNK1G3 CSNK2A1 CSNK2A2 CSNK2B CXCL10 DAPK1 DAPK2 DAPK3 DBF4 DCK DCLK1 DCLK2 DCLK3 DCLRE1A DCLRE1B DCLRE1C DDB1 DDB2 DDR1 DDR2 DGKA DGKB DGKD DGKE DGKG DGKI DGKQ DGKZ DGUOK DLG1 DLG2 DLG3 DLG4 DMC1 DMPK DNAJC3 DNMT1 DNMT3A DNMT3B DOK1 DOT1L DTYMK DUSP1 DUSP10 DUSP2 DUSP22 DUSP4 DUSP5 DUSP6 DUSP7 DUSP8 DUT DVL3 DYRK1A DYRK1B DYRK2 DYRK3 DYRK4 E2F5 EDN2 EEF2K EGFR EHMT1 EIF2AK1 EIF2AK2 EIF2AK3 EIF2AK4 EIF4A3 ELP1 ENDOV EPHA1 EPHA2 EPHA3 EPHA4 EPHA5 EPHA7 EPHA8 EPHB1 EPHB2 EPHB3 EPHB4 EPHB6 ERBB2 ERBB3 ERBB4 ERCC1 ERCC2 ERCC3 ERCC4 ERCC5 ERCC6 ERCC8 ERN1 ETNK1 ETNK2 EXO1 EXOSC10 EZH2 FANCA FANCC FANCD2 FANCE FANCF FANCG FAP FASTK FCSK FEN1 FER FES FGFR1 FGFR2 FGFR3 FGFR4 FGR FLT1 FLT3 FLT4 FN3K FN3KRP FRK FXN FYB1 FYN G3BP1 GAK GALK1 GALK2 GAP43 GCK GFRA2 GFUS GK GK2 GMFB GMFG GNE GRK1 GRK2 GRK3 GRK4 GRK5 GRK6 GRK7 GSK3A GSK3B GTF2H1 GTF2H2 GTF2H3 GTF2H4 GUCY2C GUCY2D GUCY2F GUK1 H2AX H2AZ1 HASPIN HCK HDAC1 HDAC10 HDAC11 HDAC2 HDAC4 HDAC6 HIPK1 HIPK2 HIPK3 HIPK4 HK1 HK2 HK3 HLTF HNRNPA2B1 HSP90B1 HSPB8 HSPD1 HSPE1 HUNK HUS1 IARS1 IFNGR2 IGF1R IKBKB IKBKE IL2 ILF2 ILK ILKAP INO80C INSR INSRR IP6K1 IP6K2 IP6K3 IQCH IRAK1 IRAK2 IRAK3 IRS1 ITGB1BP1 ITK ITPK1 ITPKA ITPKB ITPKC JAK1 JAK2 JAK3 KALRN KDELR2 KDR KHK KIF13B KIT KMT2A KMT5A KPNA2 KSR2 LAMTOR3 LATS1 LATS2 LCK LCP2 LDHA LIG1 LIG3 LIG4 LIMK1 LIMK2 LMTK1 LMTK2 LMTK3 LRRK1 LTK LYN MAD2L2 MAGI3 MAK MALT1 MANF MAP2K1 MAP2K2 MAP2K3 MAP2K4 MAP2K5 MAP2K6 MAP2K7 MAP3K1 MAP3K10 MAP3K11 MAP3K12 MAP3K13 MAP3K14 MAP3K19 MAP3K2 MAP3K3 MAP3K4 MAP3K5 MAP3K6 MAP3K7 MAP3K8 MAP3K9 MAP4K1 MAP4K2 MAP4K3 MAP4K4 MAP4K5 MAPK1 MAPK10 MAPK11 MAPK12 MAPK13 MAPK14 MAPK15 MAPK3 MAPK4 MAPK6 MAPK7 MAPK8 MAPK8IP1 MAPK8IP2 MAPK8IP3 MAPK9 MAPKAPK2 MAPKAPK3 MAPKAPK5 MARCHF4 MARK1 MARK2 MARK3 MARK4 MAST2 MAST3 MASTL MATK MBD1 MBD2 MBD3 MBD4 MBIP MCM3 MECOM MECP2 MELK MERTK MET MGMT MINK1 MKNK1 MKNK2 MLH1 MLH3 MLKL MMP9 MMS19 MNAT1 MOS MPG MPP1 MPP2 MPP3 MPZL1 MRC2 MRE11 MRPL3 MRPS12 MSH2 MSH3 MSH4 MSH5 MSH6 MST1R MTHFD2 MTOR MUSK MUTYH MVD MVK MYLK MYLK2 MYO3A MYO3B NADK NAGK NBEA NCBP2 NEIL1 NEIL2 NEIL3 NEK1 NEK10 NEK11 NEK2 NEK3 NEK4 NEK6 NEK7 NEK8 NEK9 NIM1K NLK NME1 NME2 NME3 NME4 NME5 NME6 NME7 NME8 NONO NPR1 NPR2 NRBP1 NRG3 NTHL1 NTRK1 NTRK2 NTRK3 NUAK1 NUAK2 NUDT1 NUP205 OBSCN OGG1 OGT OSR1 PACSIN1 PAFAH1B3 PAG1 PAICS PAK1 PAK2 PAK3 PAK4 PAK5 PAK6 PANK1 PANK3 PANK4 PAPSS1 PAPSS2 PARP1 PARP2 PASK PBK PCK1 PCK2 PCLAF PCNA PDGFRA PDGFRB PDK1 PDK2 PDK3 PDK4 PDLIM5 PDPK1 PDXK PFKFB1 PFKFB2 PFKFB3 PFKFB4 PFKL PFKM PFKP PGK1 PGK2 PHKA1 PHKA2 PHKG1 PHKG2 PI4K2A PI4K2B PI4KA PI4KB PICK1 PIK3C2A PIK3C2B PIK3C2G PIK3CA PIK3CB PIK3CG PIK3R1 PIK3R2 PIK3R3 PIK3R4 PIM1 PIM2 PINK1 PIP4K2A PIP4K2B PIP4K2C PIP5K1A PIP5KL1 PITPNM3 PKIA PKIB PKLR PKM PKMYT1 PKN1 PKN2 PKN3 PLK1 PLK2 PLK3 PLK4 PMS1 PMS2 PMVK PNKP POLB POLD1 POLE POLG POLH POLI POLK POLL POLM POLN POLQ POMK PPP1R1B PPP2CA PPP2CB PPP2R5C PPP4C PRDX2 PRDX4 PRKAA1 PRKAA2 PRKACA PRKACB PRKACG PRKAG1 PRKAG3 PRKAR1A PRKAR2A PRKAR2B PRKCA PRKCB PRKCD PRKCE PRKCG PRKCH PRKCI PRKCQ PRKCSH PRKCZ PRKD1 PRKD2 PRKD3 PRKDC PRKG1 PRKG2 PRKRA PRKX PRMT1 PRP4K PRPS1 PRPS1L1 PRPS2 PRPSAP1 PRPSAP2 PSKH1 PSKH2 PSMA1 PSMC4 PSME2 PTK2 PTK2B PTK6 PTK7 PTMA PTPN5 PTPRG PTPRJ PTPRR PTPRT PXK RAC1 RAD1 RAD17 RAD18 RAD23A RAD23B RAD50 RAD51 RAD51B RAD51C RAD51D RAD52 RAD54B RAD54L RAD9A RAF1 RAPGEF3 RAPGEF4 RASGRF2 RBKS RBM4 RECQL4 RET REV1 REV3L RFC4 RFK RIOK1 RIOK3 RIPK1 RIPK2 RIPK3 RIPK4 RNASEL ROCK1 ROCK2 ROR1 ROR2 ROS1 RP2 RPA1 RPA2 RPA3 RPA4 RPL13 RPL27 RPL35 RPRD1A RPS6KA1 RPS6KA2 RPS6KA3 RPS6KA4 RPS6KA5 RPS6KA6 RPS6KB1 RPS6KB2 RPS6KC1 RPS6KL1 RRM2B RYK SCYL1 SCYL3 SDHC SEPHS1 SEPHS2 SETD7 SGK1 SGK2 SGK3 SHC1 SHPK SIK1 SIK2 SIK3 SKAP1 SLK SMAD7 SMARCA4 SMG1 SMUG1 SND1 SNRK SNRPE SNRPF SOCS1 SOCS5 SOX4 SPA17 SPEG SPHK1 SPHK2 SPO11 SQSTM1 SRC SRMS SRPK1 SRPK2 SRPK3 SSBP1 SSR1 STK10 STK11 STK16 STK17A STK17B STK24 STK25 STK26 STK3 STK31 STK32A STK32B STK32C STK33 STK35 STK36 STK38 STK38L STK39 STK4 STK40 STRADA STRADB STYK1 SUV39H1 SUV39H2 SYK TAF1 TAF1L TAOK1 TAOK3 TARS1 TBCK TBK1 TDG TDP1 TEC TEK TESK1 TESK2 TEX14 TGFBR1 TGFBR2 THNSL1 TIE1 TJP2 TK1 TK2 TKFC TLK1 TLK2 TLR1 TLR3 TLR4 TLR6 TNFRSF10A TNIK TNK1 TNK2 TNNI3K TOP2A TP53BP1 TP53RK TPD52L3 TPK1 TPX2 TRAF4 TRAT1 TRDMT1 TREX1 TREX2 TRIB1 TRIB2 TRIB3 TRIM27 TRIO TRPM6 TRPM7 TSKS TSSK1B TSSK2 TSSK3 TSSK6 TTBK1 TTBK2 TTK TTN TUBB TWF1 TWF2 TXK TYK2 TYRO3 UBE2A UBE2B UBE2N UBE2S UBE2V2 UCK1 UCK2 UCKL1 UGP2 UHMK1 ULK1 ULK2 ULK3 ULK4 UNG VRK1 VRK2 VRK3 WEE1 WHR1 WIF1 WNK1 WNK2 WNK3 WNK4 WRN XAB2 XPA XPC XRCC1 XRCC2 XRCC3 XRCC4 XRCC5 XRCC6 XYLB YES1 YWHAH YWHAQ ZAP70 ZDHHC17
Column: pcbi.1005626.s006.csv--gene1
Caption: predictions against a set of ground truth interactions tested experimentally in breast-cancer cell lines (**S3 Table**)  Ground truth synthetic lethal interactions.Gene pairs (columns gene1, gene2), whose synthetic lethal interaction was previously investigated using siRNA screens on cancer cell lines. Column flag denotes whether the pair is synthetic lethal (value 1) or not (0).(CSV)  Click here for additional data file

Paper: PMC5517071
